Gene lists read by software from the paper's tables and supplementary files (Rummagene). Names were converted to human gene symbols, whatever the organism studied; row order is not kept.

Genes (10): ATP5PF F10 F11 F12 F2 F3 F5 F7 F8 F9
Column: CCADD-16-73.nxml--Unnamed_0
Caption: **3**  Design matrix table showing Actual, Predicted and Residual values for % Entrapment Efficiency (Y1)F1F2F3F4F5F6F7F8F9F10F11F12F13

Paper: PMC6967136
